Gene lists read by software from the paper's tables and supplementary files (Rummagene). Names were converted to human gene symbols, whatever the organism studied; row order is not kept.

Genes (23): TLR3 CXCL1 CXCL2 CCL2 APOBEC3H STC1 PSMD7 DLL4 NRP1 CCL28 NOD1 CCL20 ARG2 HLA-DQA2 JAK1 DES VAV3 FLT3LG IL1B BTC HCK RBP7 PLXNB3
Column: 41598_2020_Article_70500.nxml--IRG1
Caption: We explored the expression of IRGP in cervical cancer using the ualcan model (Table **4**)  P value of IRGPs expression in different ages and stagesCLCF1Age(21-40Yrs)-vs-Age(41-60Yrs)Age(21-40Yrs)-vs-Age(61-80Yrs)Age(21-40Yrs)-vs-Age(81-100Yrs)Age(41-60Yrs)-vs-Age(61-80Yrs)Age(41-60Yrs)-vs-Age(81-100Yrs)DLL4Normal-vs-Age(61-80Yrs)Normal-vs-Age(81-100Yrs)INHBANormal-vs-Age(41-60Yrs)Age(61-80Yrs)-vs-Age(81-100Yrs)NOD1NRP1RBP7CXCR3DUOX1FGFR3HLA-DQA2LTB4R2STC2TNFSF10VAV3

Genes (27): PTAFR CXCR6 FGFR3 ARAF EPOR MAP3K14 CSF2RB CXCR3 FGFR2 EDN1 SAA2 PLXNA1 IL16 DUOX1 DES SHC1 BTC STC2 CLCF1 APOBEC3C CD3D VEGFC LTB4R2 TNFSF10 INHBA TNFRSF18 NRP1
Column: 41598_2020_Article_70500.nxml--IRG2

Genes (14): HLA-DQA2 CXCR3 VAV3 LTB4R2 TNFSF10 NRP1 NOD1 DUOX1 CLCF1 DLL4 STC2 INHBA RBP7 FGFR3
Column: 41598_2020_Article_70500.nxml--Unnamed_0

Paper: PMC7447790
